Paper: PMC13563561
Source: Rummagene, which extracts columns of genes from supplementary tables. Genes are given as human symbols even where the study used another organism, and not in the table's order.

Column: mmc2.xlsx-Supplemental_Table_3-Supplemental_Table_3_eQTL_information; mmc2.xlsx-Supplemental_Table_4-Supplemental_Table_4_Mendelian_randomization_results
Genes (31): ABHD16A, AGER, APOM, BRD2, C2, C4A, C4B, COL11A2, CYP21A2, DDR1, EGFL8, EHMT2, HLA-B, HLA-C, HLA-DOB, HLA-DPA1, HLA-DPB1, HLA-DQA2, HLA-DRA, HLA-DRB1, HLA-DRB5, HSPA1B, ITPR3, LTA, NCR3, NEU1, NOTCH4, PSMB8, PSMB9, TNF, TNXB

Column: mmc2.xlsx-Supplemental_Table_4-Unnamed_2
Genes (32): ABHD16A, AGER, APOM, BRD2, C2, C4A, C4B, COL11A2, CYP21A2, DDR1, EGFL8, EHMT2, HLA-B, HLA-C, HLA-DOB, HLA-DPA1, HLA-DPB1, HLA-DQA2, HLA-DRA, HLA-DRB1, HLA-DRB5, HSPA1B, ITPR3, LTA, NCR3, NEU1, NOTCH4, PSMB8, PSMB9, TNF, TNXB, TWIST1

Column: mmc2.xlsx-Supplemental_Table_4-Unnamed_3
Genes (5): APOM, COL11A2, HLA-DQA2, HLA-DRB1, TWIST1

Column: mmc2.xlsx-Supplemental_Table_5-Supplemental_Table_5_eQTL_MR_Horizontal_Pleiotropy_Test_Results; mmc2.xlsx-Supplemental_Table_5-Unnamed_2
Genes (29): AGER, BRD2, C2, C4A, C4B, COL11A2, CYP21A2, DDR1, EGFL8, EHMT2, HLA-B, HLA-C, HLA-DOB, HLA-DPA1, HLA-DPB1, HLA-DQA2, HLA-DRA, HLA-DRB1, HLA-DRB5, HSPA1B, ITPR3, LTA, NCR3, NEU1, NOTCH4, PSMB8, PSMB9, TNF, TNXB
